Paper: PMC2847850
Source: Rummagene, which extracts columns of genes from supplementary tables. Genes are given as human symbols even where the study used another organism, and not in the table's order.

Column: v1.xml-Table_1-ARNSHL
Genes (28): TECTA, PCDH15, ESRRB, GJB6, TMC1, ESPN, USH1C, WHRN, GJB3, SLC26A5, OTOF, CDH23, RDX, PJVK, TMIE, MYO3A, CLDN14, MYO15A, GJB2, COL11A2, OTOA, SLC26A4, LHFPL5, TMPRSS3, MYO6, MYO7A, STRC, TRIOBP

Column: v1.xml-Table_1-Unnamed_1
Genes (21): WHRN, RDX, SLC26A4, TRIOBP, MARVELD2, STRC, USH1C, MYO7A, CLDN14, COL11A2, MYO15A, GJB2, ESPN, MYO6, OTOF, LHFPL5, PCDH15, PJVK, TECTA, OTOA, MYO3A

Column: v1.xml-Table_2-Gene
Genes (7): WFS1, OTOF, TECTA, POU3F4, COCH, SLC26A4, GJB2
